Paper: PMC9296070 (part 10 of 21)
Source: Rummagene, which extracts columns of genes from supplementary tables. Genes are given as human symbols even where the study used another organism, and not in the table's order.

Column: cd-21-0291_supplementary_table_4_suppst4.xlsx-GBM074-3-Ensembl_Gene_ID; cd-21-0291_supplementary_table_4_suppst4.xlsx-GBM074-3-Gene_Name
Caption: Click here for additional data file
Genes (47): NLRP6, TBL3, GSTA1, UMODL1, GABRA5, RFX4, NLRP2, PCDHGA2, KIF4B, KRT12, TRIML2, HERC4, STK26, CNDP1, SULT1E1, MCM4, CLCN1, FLG, FAM47A, OR10G9, VWA5A, UBR7, DEFA3, DNMT3A, DEFA1B, KCNH8, MMP12, ERG, PUM3, CCSER1, IRF2BP1, ALS2CL, SUZ12, ZAN, SLC9A3, SKI, ZNF777, TNFSF9, BARX2, WDR13, MAGED2, GRK2, DEFA1, OR52B2, NPAS3, ZCCHC13, STAG2

Column: cd-21-0291_supplementary_table_4_suppst4.xlsx-GBM079-1-Ensembl_Gene_ID; cd-21-0291_supplementary_table_4_suppst4.xlsx-GBM079-1-Gene_Name
Caption: Click here for additional data file
Genes (35): ABCB7, CIAPIN1, KLHL14, MIIP, SNAP91, CACNA1I, WDR1, NOL9, NPAS4, STAT4, ZFHX3, NOTUM, FRMPD4, METTL18, SSTR4, CEP85L, CAPN8, ARHGAP5, CUL1, IL13RA2, SMC2, TP53, LPP, SPATA31D4, MRPL33, SPATA31D3, HERC1, FLT4, FYB1, RNF20, STK17B, CDH3, PPP3CA, DNAH3, RPGRIP1L

Column: cd-21-0291_supplementary_table_4_suppst4.xlsx-GBM079-2-Ensembl_Gene_ID; cd-21-0291_supplementary_table_4_suppst4.xlsx-GBM079-2-Gene_Name
Caption: Click here for additional data file
Genes (40): TP53, FYB1, KCNK17, INPP4B, PARP10, SSTR4, MRPL33, STAT4, ARHGAP5, SMC2, METTL18, CEP85L, RPGRIP1L, KLHL14, HERC1, IER5L, MAGI2, NOL9, SPATA31D4, WDR1, CUL1, LPP, CAPN8, CIAPIN1, RNF20, STK17B, DNAH3, CACNA1I, NPAS4, CDH3, ITPR3, FLT4, PPP1R12C, SNAP91, NOTUM, MIIP, ADGRV1, NODAL, ZFHX3, TDP1

Column: cd-21-0291_supplementary_table_4_suppst4.xlsx-GBM079-3-Ensembl_Gene_ID; cd-21-0291_supplementary_table_4_suppst4.xlsx-GBM079-3-Gene_Name
Caption: Click here for additional data file
Genes (83): CACNA1I, PCM1, NXT2, ADRA2A, CEP85L, CSMD2, SSTR4, CFAP61, WNK3, FANCM, FLT1, SLIT3, PLCH1, MIIP, STK17B, CNTRL, KLF16, CIAPIN1, GGH, WDR1, SMC2, LPP, BRMS1L, ZFHX3, MYO3B, PHKB, UTY, NOTUM, NOL9, TRPM7, KL, CDH3, CRACR2A, SLC34A1, TP53, AMMECR1, USP31, METTL18, GUCY2F, FAP, PHKA1, GPAM, SPATA31D4, SPC25, STAT4, RAD9B, RNF20, MRPL33, DSG3, SLC6A8, TTN, TCF15, AGTPBP1, NPAS4, RPGRIP1L, COL11A1, FYB1, ATG4A, DNAH3, ST8SIA6, CTSB, POLG2, ADGRG2, LARP4, BRWD3, HERC1, RTTN, EMILIN3, CTNS, NRXN1, KLHL14, GFRA3, ARHGAP5, ITGA4, OR9K2, FSIP1, GK, PCYT1B, SPIRE1, SNAP91, CAPN8, FLT4, VPS35L

Column: cd-21-0291_supplementary_table_4_suppst4.xlsx-AO083-1-Ensembl_Gene_ID; cd-21-0291_supplementary_table_4_suppst4.xlsx-AO083-1-Gene_Name
Caption: Click here for additional data file
Genes (21): SREBF1, EFNA2, PINK1, AKAP11, SYNE1, IDH1, SPECC1, RAB38, ECRG4, ACSL6, TM2D1, FAS, BCORL1, NOTCH1, TUT7, KCNJ1, CD2AP, RNF20, PHF24, HECA, S1PR3

Column: cd-21-0291_supplementary_table_4_suppst4.xlsx-AO083-2-Ensembl_Gene_ID; cd-21-0291_supplementary_table_4_suppst4.xlsx-AO083-2-Gene_Name
Caption: Click here for additional data file
Genes (32): ACSL6, SLC35E1, PHF24, MYCBP2, CTAGE1, RBMXL3, KCNJ1, IDH1, ZNF648, RTF1, PINK1, SREBF1, TUT7, ECRG4, MAST1, CD2AP, S1PR3, TM2D1, HECA, RNF20, CIC, AKAP11, TOGARAM1, KDM4A, ACHE, UBE4B, SYNE1, FAM222B, SCUBE2, MTBP, COL6A3, EVC2

Column: cd-21-0291_supplementary_table_4_suppst4.xlsx-AO083-3-Ensembl_Gene_ID; cd-21-0291_supplementary_table_4_suppst4.xlsx-AO083-3-Gene_Name
Caption: Click here for additional data file
Genes (13): CCDC88A, SREBF1, KCNJ1, RNF20, PHF24, PINK1, NOTCH1, CD2AP, IDH1, DNAJC14, BCORL1, S1PR3, ACSL6

Column: cd-21-0291_supplementary_table_1_suppst1.xlsx-BrMET008-1-SYMBOL; cd-21-0291_supplementary_table_1_suppst1.xlsx-BrMET008-1-HGNC_ID
Caption: Click here for additional data file
Genes (215): CDH9, MIER1, ATP2A3, HAVCR2, GHRL, QRICH2, NLRP12, AMER3, NPHS2, THAP12, LEPROTL1, ACTN3, NOS3, SSBP2, DHH, BRK1, HERC2, OTOGL, TET2, NBEAL2, FAM186A, OPCML, KEAP1, PCDH9, ZNF843, AASDH, ERC2, SULT6B1, OR5M3, FAP, DNAH17, KCNC2, COL5A1, SULF1, ZSCAN23, NDC80, NAPRT, BRCA2, SPARCL1, MEGF9, ST3GAL1, OR2G3, DMXL2, ZNF43, RASSF5, SCARA5, DNAH12, ZNF223, DCX, CPED1, DEFB112, CPSF2, SDF2L1, ANKRD23, ACP4, ITIH6, BLTP1, LNX2, OR5K4, NKAPL, VCAN, ARHGAP28, GCA, KRAS, ADM5, MFN1, ERP29, GTF2I, SLCO3A1, PEG3, ROCK2, SMPD4, C2orf78, COL7A1, SDHC, NSUN2, TNFRSF25, ARSH, CTSZ, GAB4, IL31RA, RMP64, EDRF1, GAB2, ZNF483, WDR27, RBFOX1, SHANK2, KIAA0040, LIMK1, RPS6KA4, GPI, MYPOP, RRM1, GFAP, RP1L1, OR5B21, SAT2, TRIM2, IGF2BP1, SHROOM4, SSH2, CALD1, LAMB4, EPHB6, CNTNAP2, BMP4, SMAD7, PALM, VDR, OR2T1, RHOBTB1, SYT14, TRDN, ZNF335, CPA3, B3GALT1, KRT37, CDK3, DYNC2LI1, RBP3, SACS, BROX, ANKEF1, CSF2RB, UBASH3B, C3orf38, MYPN, LAMB2, TGFB1, FFAR4, CRB1, ZNF730, MXD3, NISCH, SPTA1, SLC4A11, NPAS3, PPP2R2A, PLA2G2F, CEP112, CKAP5, ANKRD30B, SERINC2, PKP1, PSMB4, NKX2-3, CAMSAP2, CPA5, DIS3L2, DOK7, PCDHGA2, CSGALNACT1, APAF1, GLIPR1L1, FAM161A, SORCS1, NPAP1, CEP164, STK11, MYO15A, CYP11A1, GABRA3, ZFHX4, MMP26, KLHL6, CYRIA, ZSCAN5B, XYLT2, SALL1, CATSPERT, SEPTIN3, TAF15, ARHGAP15, MED12L, FSHR, FRMD8, IGF2, TCF7L2, SRCIN1, DYRK4, MOCS3, ZNF106, CNTNAP4, OR10K2, OR1J1, GOLGA4, NBEAL1, N4BP2L1, CENPM, MASP1, MS4A6E, RYR1, MYH7, ARPP21, VRTN, BMP5, CTNNB1, CASP1, PHF14, UPB1, AFF3, MAP1S, ZXDC, FLG, ZNF717, PFN4, PROSER1, TRAT1, ARIH2, FAM135B, DPYD, SCN11A, TRIM8, SULT1C2

Column: cd-21-0291_supplementary_table_1_suppst1.xlsx-BrMET008-2-SYMBOL; cd-21-0291_supplementary_table_1_suppst1.xlsx-BrMET008-2-HGNC_ID
Caption: Click here for additional data file
Genes (215): SCN11A, B3GALT1, IGF2, SDHC, SEPTIN3, NLRP12, HERC2, TCF7L2, ADAMDEC1, MEGF9, CHAT, NKAPL, ACTN3, ARHGAP28, TRAT1, CASP1, AFF3, MS4A6E, PROSER1, ZSCAN5B, TRIM8, OR10K2, GHRL, PCDH9, PEG3, PRB2, SLCO3A1, NISCH, CDH9, CENPM, SHROOM4, TRIM2, BMP5, SAT2, FSHR, DYRK4, SULT1C2, APAF1, MOCS3, MYH7, DCX, ASTN2, ACP4, SALL1, RMP64, MEX3B, KIAA0040, FRMD8, LEPROTL1, ARPP21, CATSPERT, MYPN, FAP, OR2T1, UPB1, RBP3, CAMSAP2, CDK3, GLIPR1L1, SMPD4, FAM135B, TAF15, PCDH8, KEAP1, PKP1, XYLT2, N4BP2L1, GAB2, ATP2A3, CEP164, OTOGL, NAPRT, SLC4A11, IGF2BP1, TET2, RP1L1, DHH, SHANK2, THAP12, KCNC2, SPATA31F1, CPA5, ZNF335, OR13A1, CNTNAP4, MMP26, FFAR4, ERP29, MASP1, GABRA3, DYNC2LI1, FLG, ZNF843, SERINC2, OPCML, TMOD1, CSF2RB, SPTA1, ST3GAL1, PFN4, GCA, SDF2L1, CEP112, SRCIN1, CTSZ, ZNF43, C3orf38, WDR27, C2orf78, MFN1, PPP2R2A, CALD1, DIS3L2, SSBP2, SACS, CYP11A1, TGFB1, CSGALNACT1, HAVCR2, NPAP1, UBASH3B, ANKRD23, BRCA2, BROX, PSMB4, STK11, AASDH, GTF2I, CPED1, GOLGA4, MED12L, ZNF106, MXD3, RBFOX1, BMP4, VRTN, EPHB6, SMAD7, BRK1, EDRF1, ZNF74, ANKRD30B, ITIH6, CPSF2, PCDHGA2, ROCK2, TNFRSF25, ARIH2, VCAN, NPHS2, IER5L, ANKEF1, DNAH17, GFAP, BLTP1, NBEAL2, SSH2, SYT14, MYO15A, GPI, OR5K4, DNAH12, OR2G3, FAM186A, MYPOP, ADM5, ARSH, IL31RA, FAM161A, LNX2, PLA2G2F, NPAS3, MAP1S, COL5A1, CTNNB1, ZNF223, NOS3, GAB4, CPA3, CKAP5, SULT6B1, ARHGAP15, NBEAL1, PHF14, OR5B21, TRDN, SORCS1, RPS6KA4, OR1J1, NCKAP5, ZXDC, ANKS3, KLHL6, EIF3L, ERC2, AMER3, RRM1, CNTNAP2, DPYD, ZFHX4, NSUN2, KRAS, ZNF483, COL7A1, SULF1, NKX2-3, VDR, LIMK1, ZSCAN23, SAMD8, DMXL2, RHOBTB1, CYRIA, ZNF717, NDC80

Column: cd-21-0291_supplementary_table_1_suppst1.xlsx-BrMET008-3-SYMBOL; cd-21-0291_supplementary_table_1_suppst1.xlsx-BrMET008-3-HGNC_ID
Caption: Click here for additional data file
Genes (214): SPARCL1, NPAS3, ZSCAN23, SMAD7, CSF2RB, NLRP12, ST3GAL1, OR2G3, CTSZ, CPSF2, RMP64, TCF7L2, B3GALT1, TRIM8, MXD3, GAB4, PEG3, GFAP, PLA2G2F, PRB2, SAT2, CENPM, KLHL6, VRTN, QRICH2, COL7A1, DMXL2, DYRK4, ANKS3, CDK3, PSMB4, SMPD4, SYT14, ZSCAN5B, MIER1, SEPTIN3, RPS6KA4, DIS3L2, ITIH6, OR1J1, LIMK1, DNAH12, SULT6B1, HERC2, SERINC2, AFF3, SPTA1, LNX2, CTNNB1, C3orf38, TAF15, APAF1, ERC2, CASP1, NPHS2, MED12L, HAVCR2, DCX, ZNF483, OR10K2, ZFHX4, TGFB1, PFN4, KCNC2, MYPOP, ACP4, CPA5, NDC80, DNAH17, WDR27, FAM186A, GAB2, MFN1, MASP1, ARPP21, KIAA0040, ZNF106, SLC4A11, NAPRT, MYO15A, RHOBTB1, MAP1S, ZNF223, MYPN, GOLGA4, FRMD8, GHRL, EPHB6, PHF14, GTF2I, BROX, XYLT2, CSGALNACT1, SRCIN1, ZNF335, DOK7, BRK1, ARIH2, AMER3, RP1L1, KEAP1, N4BP2L1, CALD1, GLIPR1L1, GABRA3, SSBP2, NKAPL, RASL10A, CKAP5, DHH, CHAT, PCDHGA2, ACTN3, ZXDC, KRAS, NBEAL1, SACS, FAP, STK11, LRRC43, EIF3L, TNFRSF25, ANKEF1, ERP29, NISCH, FSHR, COL5A1, DYNC2LI1, CEP164, CNTNAP2, CDH9, SALL1, SDF2L1, SFMBT2, RBP3, FAM135B, SHANK2, MOCS3, MYH7, BRCA2, CAMSAP2, LEPROTL1, ANKRD30B, SORCS1, ARHGAP15, SULF1, UBASH3B, AASDH, CPA3, DPYD, RBFOX1, SSH2, PCDH9, OR2T1, CPED1, OTOGL, ATP2A3, NOS3, ARHGAP28, ZNF43, MMP26, FLG, SDHC, TRAT1, EDRF1, OR5K4, GCA, CNTNAP4, VDR, UPB1, C2orf78, NPAP1, PROSER1, ROCK2, CATSPERT, BLTP1, SHROOM4, TET2, IGF2BP1, CYP11A1, VCAN, ADM5, SCN11A, IGF2, ZNF843, FFAR4, CEP112, NKX2-3, NSUN2, GPI, TRIM2, ANKRD23, ZNF773, PKP1, NBEAL2, FAM161A, OPCML, IL31RA, ADAMDEC1, OR5B21, ZNF717, PCDH8, ARSH, THAP12, MAOB, BMP5, CYRIA, MEGF9, TRDN, SULT1C2, BMP4, PPP2R2A, RRM1, MS4A6E

Column: cd-21-0291_supplementary_table_1_suppst1.xlsx-BrMET008-4-SYMBOL; cd-21-0291_supplementary_table_1_suppst1.xlsx-BrMET008-4-HGNC_ID
Caption: Click here for additional data file
Genes (227): SYT14, TCF7L2, SMPD4, XYLT2, CPA3, OR2T1, VRTN, FAM186A, GCA, ARSH, MYH7, RRM1, OR2G3, SCARA5, RMP64, GABRA3, CTSZ, HERC2, CHAT, NISCH, RYR1, PLA2G2F, GAB2, VSTM2B, FAP, RBFOX1, SCN11A, SULT1C2, MIER1, KRTAP15-1, SEPTIN3, VDR, ZNF106, N4BP2L1, ATP2A3, DIS3L2, FFAR4, ERC2, NBEAL2, SULT6B1, SPTA1, THAP12, CKAP5, PKP1, ARPP21, NALCN, CYP11A1, ROCK2, BLTP1, NPAS3, PALM, ANKRD30B, ZXDC, CASP1, ERP29, DYNC2LI1, ST3GAL1, PFN4, TAF15, CPSF2, MYPOP, PPP2R2A, SDHC, AASS, LEPROTL1, KCNC2, ANKEF1, NLRP12, OR1J1, LAMB4, GPI, OR5K4, ZNF335, RP1L1, CYRIA, SAT2, FRMD8, CATSPERT, CNTNAP2, AASDH, DPYD, DHH, ZSCAN23, RASSF5, ZNF730, OPCML, SALL1, DOK7, NKAPL, COL7A1, FAM161A, ACP4, MYPN, BMP4, SACS, UPB1, CNTNAP4, IL31RA, LAMB2, SERINC2, APAF1, ZSCAN5B, RC3H2, MFN1, PCDH9, CSF2RB, ZNF223, MEGF9, OR5M3, HAVCR2, GAB4, CPA5, NKX2-3, NPHS2, KRT37, TRIM8, MXD3, CSGALNACT1, SLCO3A1, ADAMDEC1, WDR27, IGF2BP1, BMP5, EDRF1, FSHR, SHANK2, COL5A1, AMER3, PEG3, OR10K2, OR5B21, ZNF843, TGFB1, KEAP1, ZFHX4, BRCA2, C2orf78, CDK3, RBP3, ARHGAP28, VCAN, PSMB4, STK11, KLHL6, NOS3, ACTN3, NDC80, MS4A6E, MAP1S, LCAT, MMP26, RPS6KA4, BROX, NAPRT, TET2, CEP112, MED12L, DYRK4, LNX2, ZNF717, ZNF773, CALD1, SPARCL1, GTF2I, MOCS3, SMAD7, SDF2L1, ZNF43, ADM5, SSH2, NPAP1, PRB2, SRCIN1, LIMK1, CPED1, MYO15A, PCDHGA2, SSBP2, DCX, ARIH2, B3GALT1, GDF2, ANKRD23, GFAP, GHRL, RHOBTB1, MASP1, KRAS, ANKS3, SORCS1, CEP164, NBEAL1, DEFB112, CTNNB1, TRDN, BRK1, WDR72, GOLGA4, ZNF483, GLIPR1L1, OTOGL, LPA, PHF14, FLG, TRIM2, CAMSAP2, C3orf38, ITIH6, AFF3, CDH9, DNAH17, TNFRSF25, UBASH3B, MAOB, DMXL2, SULF1, NSUN2, ARHGAP15, TRAT1, CENPM, KIAA0040, FAM135B, PROSER1, CRB1, DNAH12, SLC4A11, HOXD4

Column: cd-21-0291_supplementary_table_1_suppst1.xlsx-BrMET009-1-SYMBOL; cd-21-0291_supplementary_table_1_suppst1.xlsx-BrMET009-1-HGNC_ID
Caption: Click here for additional data file
Genes (331): KCNK6, ARHGAP17, TMEM200A, OR2T3, NT5DC1, LDHC, OR52E2, BRINP1, NLRP3, LRP1B, GALT, RCCD1, WDR44, PPM1L, ROBO2, PSMC6, RBM25, PACSIN3, MUC17, ARPP21, LAMB4, OTOG, SYNE1, CHD7, F11, CALML5, SLC25A2, TMEM132C, RPL10L, TRIM67, CCDC34, CAPN14, ABCC2, STS, AKAP1, ANK2, UGP2, KIFAP3, TENT5D, TRIM9, SLC14A1, PKLR, SPIRE1, NRXN1, HECTD4, CREG2, ACSM5, OR5D18, LURAP1L, ZC3HAV1, SNAP91, DUSP22, RUNDC3B, INPP5A, RBP3, ERICH3, FTCD, CHST15, CFAP44, KIF3A, AKAP11, SGIP1, SLC22A16, TMX2, PCDHA8, CNTNAP5, WWC2, CEP192, UGT3A2, SMARCA4, NRXN2, OBSCN, ADAM9, SCN3A, BAIAP3, APBA1, DMD, PTBP3, PTPN6, SMPD4, FBN1, OR1C1, LTA4H, AXDND1, SYT1, LSS, LMBR1L, MUC12, SDK1, ENPP2, LHX5, IL5RA, AFF3, LARGE2, OR2T11, CPNE7, POLR1D, HBE1, CRMP1, UNC93A, MMP26, NRG1, IL23R, N4BP2L2, YLPM1, CDH20, LEPR, GALNT18, MSS51, KPRP, CFAP52, TRIM72, PDE4D, SLC2A14, OR9Q2, GOLGA6L6, KLHL13, FOXQ1, TAGAP, ATP5F1C, RNF139, SSC5D, PRR5-ARHGAP8, FARP1, DPYSL4, DNAH14, UTP23, CFTR, SH3RF1, TP53, ZRANB3, PLEKHA6, RIPOR3, XIRP2, CSMD3, TTYH3, MINK1, CD109, GPR142, ARHGAP35, GRK1, DSCAML1, SPTBN2, OR10K1, DIPK1C, ATRNL1, VWA8, C1orf87, KPNA2, F9, RIMBP2, CDX4, RHO, OR5D16, NDE1, VPS35, CUBN, NUP153, FBXO8, SCAF4, ZNF235, SLC44A1, TTLL4, FER1L6, TUB, ADCY8, CACNA1A, KIAA1549, IQSEC2, ZNF311, SNTG2, SLC6A5, OR4K17, PELP1, BTNL9, NFKBID, RNF215, TTN, GPR50, BBS7, VWC2, CALN1, CAPRIN1, CCNB3, MTAP, CFAP43, SLC10A1, CXCR5, RSPH1, UGT2B17, MYO1B, CCT8, VSIG4, TMEM229B, ITGA2B, TCF20, NLRX1, OR2T33, INMT, GATA3, CREBRF, VMP1, CECR2, LRRC63, GPR158, SLC26A5, POLR3C, DNAJC2, FAM47C, P2RY8, TAF1L, KCNB2, HSD17B2, SLC9C1, ADAM11, SLC36A4, ZFHX4, R3HDM1, GPD2, ZFR2, PRR23A, FNIP2, LRCH3, ACSBG1, VSTM4, CD19, VWA5B2, HCN1, NEGR1, OR6C4, ZEB2, SUPT5H, NAF1, ANKK1, FPGS, FHIP2B, PKHD1L1, ZNF415, ASPM, KIF2B, TRIM66, LILRA5, ZWILCH, MYZAP, CCNH, GP2, ZPR1, PON3, KRTAP26-1, KICS2, MMRN1, TRDN, SLC25A14, CDH9, TRIM49B, NDNF, OR5K2, ARHGEF10L, EPHX2, C6orf136, C8B, TMEM150B, FAM124B, CYP11A1, KCNH7, RGS6, EMILIN3, SLITRK1, UGT2A3, NID1, KCNN1, ATXN2, SCN8A, CAD, MYBPH, SALL3, TMEM86A, KIAA1217, OR2AP1, WIF1, FAT1, SESN1, HERC4, PHOX2B, TAS2R30, OR2G3, OTOGL, NOL4L, RET, RXRA, MGAT4A, LRP2, INSIG1, SCN11A, TMPRSS9, ALG1, CCN1, ZFYVE28, DNAI3, CARD11, SLC17A6, ALPG, MYOZ3, MINAR2, SLC24A5, SP6, DNAH7, RHPN1, DYNC2H1, FTMT, LRRTM4, SIPA1L2, SNAI2, EDARADD, HMGB3, RNF152, GID4, ADGRL1, MSR1, SLCO1A2, UBE3C, ACVR1, STIP1, FNDC1, UVRAG, GRIA3, DMBT1, RYR2, MGAM, NUP43, SI

Column: cd-21-0291_supplementary_table_1_suppst1.xlsx-BrMET009-2-SYMBOL; cd-21-0291_supplementary_table_1_suppst1.xlsx-BrMET009-2-HGNC_ID
Caption: Click here for additional data file
Genes (332): CCDC34, CNTNAP5, BBS7, UGT3A2, SPIRE1, OR5D18, GOLGA6B, ZNF235, ARHGAP35, KCNH7, FOXQ1, VSIG4, DNAH7, AFF3, PIGA, KICS2, POLR3C, RSPH1, MTAP, GP2, CFTR, NEGR1, NDNF, LRP1B, RIMBP2, ANK2, GPR158, NID1, CXCR5, HBE1, DPYSL4, ATP5F1C, XIRP2, CCNB3, DUSP22, CFAP43, BTNL9, OR1C1, SLC26A5, SCAF4, MYOZ3, CAD, PTPN6, SLC24A5, HERC4, SNTG2, LURAP1L, RET, NRXN2, IQSEC2, PCDHA8, OR5D16, LRRTM4, KIF3A, NFKBID, WWC2, LTA4H, ABCC2, CCN1, RHPN1, ALPG, TRDN, ATRNL1, SLC25A2, PDE4D, PKLR, TRIM72, C8B, RBP3, DIPK1C, CFAP52, PTBP3, OR2T11, VWC2, TMEM200A, ROBO2, RNF139, CDX4, LSS, CACNA1A, RCCD1, LAMB4, COBLL1, R3HDM1, CCNH, OR2G3, BAIAP3, VPS35, TRIM66, MYBPH, ALG1, CREG2, MINAR2, OR2T33, SCN11A, MMP26, VWA5B2, CALN1, KIF2B, SMPD4, ATXN2, OR4K17, WDR44, SPTBN2, TTN, INMT, SLC9C1, ANKRD28, CRMP1, SCN3A, AXDND1, OR5K2, WIF1, PSMC6, UNC93A, SYT1, SALL3, NUP43, MGAM, MUC12, FNDC1, ZPR1, ADCY8, KIAA1549, YLPM1, ZFR2, FAM124B, NUP153, MSR1, RGS6, SESN1, VSTM4, DMD, OR52E2, LDHC, TMX2, FPGS, GPR142, CFAP44, DSCAML1, GALNT18, FTMT, TTLL4, LRRC63, PKHD1L1, CAPN14, UTP23, STS, RNF215, SDK1, HCN1, FNIP2, FARP1, CDH20, CSMD3, FHIP2B, SLITRK1, ZFHX4, CAPRIN1, TMEM132C, TAS2R30, SLC6A5, LARGE2, RNF152, RBM25, CEP192, F9, OR10K1, EMILIN3, GATA3, SCN8A, SLAMF8, INSIG1, KCNN1, ACVR1, PACSIN3, RXRA, ZNF311, SMARCA4, LRP2, NRG1, ENPP2, ADAM9, UVRAG, NOL4L, SSC5D, CUBN, SH3RF1, PELP1, SLC36A4, ACSM5, FAM47C, SLC44A1, N4BP2L2, SNAI2, PPM1L, KCNK6, POLR1D, KCNB2, SLC14A1, ARHGEF10L, ARHGAP17, EDARADD, SP6, KRTAP26-1, SLC25A14, NRXN1, ZWILCH, ZFYVE28, CCT8, KIAA1217, TAF1L, ERICH3, CDH9, ZEB2, DNAH14, CD19, KPRP, HSD17B2, TAGAP, GALT, KLHL13, LRCH3, TRIM67, NDE1, ANKK1, GPD2, OR2T3, TRIM9, RYR2, MYO1B, MUC17, TENT5D, TRIM49B, UGP2, SLC2A14, APBA1, GRIA3, FBXO8, STIP1, SNAP91, TCF20, SGIP1, ZRANB3, PHOX2B, TTYH3, OBSCN, LHX5, GID4, OR6C4, LTF, CARD11, PRR23A, OR9Q2, F11, NT5DC1, GRK1, VWA8, GOLGA6L6, TMPRSS9, TP53, MSS51, TUB, OTOG, CYP11A1, UGT2B17, VMP1, ZC3HAV1, ZNF415, DNAI3, IL23R, SIPA1L2, RUNDC3B, OTOGL, RPL10L, PRR5-ARHGAP8, P2RY8, SI, SLC22A16, ITGA2B, OR2AP1, CALML5, EPHX2, ARPP21, DNAJC2, FBN1, HECTD4, FER1L6, PON3, PLEKHA6, MMRN1, IL5RA, MYZAP, C6orf136, TMEM86A, UBE3C, ASPM, CHD7, SLC17A6, DMBT1, BRINP1, CECR2, MINK1, CD109, NLRX1, DYNC2H1, CHST15, TMEM150B, SLCO1A2, RHO, GPR50, ADGRL1, AKAP11, FTCD, ADAM11, LMBR1L, LILRA5, SYNE1, KPNA2, NAF1, CPNE7, KIFAP3, RIPOR3, FAT1, CREBRF, ACSBG1, AKAP1, UGT2A3, SLC10A1, NLRP3, INPP5A, TMEM229B

Column: cd-21-0291_supplementary_table_1_suppst1.xlsx-BrMET009-3-SYMBOL; cd-21-0291_supplementary_table_1_suppst1.xlsx-BrMET009-3-HGNC_ID
Caption: Click here for additional data file
Genes (325): STS, PTPN6, VPS35, SGIP1, WDR44, NLRX1, EPHX2, ROBO2, RNF152, EMILIN3, PKLR, KCNB2, INSIG1, CFHR3, MSS51, F9, ARHGEF10L, OR6C4, PELP1, PCDHA8, RCCD1, DMBT1, SLC22A16, ACSM5, MYBPH, CDH9, ANKK1, SNAP91, UGT3A2, ZEB2, UNC93A, CNTNAP5, CYP11A1, IL5RA, HBE1, ZFYVE28, SLC25A14, MTAP, CHD7, ENPP2, FPGS, RSPH1, RYR2, CD109, ALPG, CEP192, NDE1, CCNB3, SPIRE1, TMEM229B, MYO1B, TENT5D, UGT2B17, SLC10A1, WIF1, SLITRK1, ZNF235, FER1L6, FBN1, PTBP3, MUC17, SLC6A5, RPL10L, ITGA2B, ATP5F1C, GPR142, TRIM72, N4BP2L2, ZNF311, GALT, FTMT, COBLL1, TRIM9, CARD11, SLC24A5, FAM124B, NLRP3, SDK1, GALNT18, KCNK6, TAGAP, AKAP1, CCDC34, HCN1, OR2T11, SI, LEPR, FNDC1, TMEM150B, NUP153, NEGR1, HSD17B2, VSTM4, RGS6, OR10K1, CALML5, KIF3A, POLR1D, CUBN, OR5D16, NT5DC1, CFAP44, KIFAP3, DNAJC2, WWC2, OTOG, SP6, VWA8, LSS, GOLGA6B, PKHD1L1, BAIAP3, PRR5-ARHGAP8, FTCD, DNAH7, KCNN1, CRMP1, KPNA2, KICS2, NOL4L, CALN1, APBA1, AFF3, FNIP2, TP53, SCN11A, BBS7, KIAA1549, R3HDM1, INMT, PRR23A, RIPOR3, PSMC6, SYT1, SSC5D, RBP3, SNTG2, UVRAG, LDHC, LARGE2, XIRP2, P2RY8, ALG1, ATRNL1, EDARADD, PIGA, SNAI2, UGP2, TRIM49B, ADAM11, ERICH3, MYZAP, LRRTM4, GPR50, SH3RF1, NRXN2, MYOZ3, VMP1, MMRN1, FHIP2B, CHST15, ZRANB3, NAF1, OR1C1, SESN1, SLC25A2, SCAF4, ACVR1, CFAP43, SMARCA4, TAF1L, TMX2, NDNF, SLCO1A2, ARHGAP35, CECR2, DMD, TRIM67, DUSP22, C8B, LURAP1L, LTA4H, DSCAML1, NFKBID, OR5D18, LRRC63, GRK1, C6orf136, GATA3, CDX4, ARPP21, PDE4D, ZFHX4, OR2T33, CFTR, OR5K2, F11, OBSCN, UGT2A3, RNF139, PPM1L, ZC3HAV1, TMEM132C, RUNDC3B, ADGRL1, LRCH3, CAD, INPP5A, PON3, PLEKHA6, ANK2, KLHL13, SCN3A, CXCR5, ZPR1, STIP1, SYNE1, MGAM, LMBR1L, CCT8, RXRA, LRP1B, LRP2, SALL3, CREG2, SCN8A, RBM25, SLC44A1, SLC36A4, RET, SLC17A6, VSIG4, SIPA1L2, HERC4, SLC26A5, ZFR2, OR4K17, CDH20, LAMB4, ASPM, CCN1, ARHGAP17, MMP26, TCF20, RHPN1, CREBRF, GOLGA6L6, ADCY8, OR2G3, CPNE7, KPRP, GID4, SLC14A1, PACSIN3, KRTAP26-1, MGAT4A, FAT1, ZWILCH, VWA5B2, FAM47C, MSR1, DNAH14, VWC2, OR2T3, DPYSL4, TMPRSS9, SLC9C1, NRXN1, FARP1, TMEM200A, DNAI3, ATXN2, LILRA5, MINAR2, NRG1, ABCC2, KIAA1217, GRIA3, OR52E2, ADAM9, CSMD3, FOXQ1, RNF215, IQSEC2, HECTD4, OTOGL, TRIM66, PHOX2B, ACSBG1, TAS2R30, CD19, TTN, OR2AP1, SMPD4, TUB, ZNF415, RIMBP2, SLC2A14, GPR158, IL23R, DYNC2H1, TMEM86A, GP2, TTYH3, OR9Q2, MUC12, RHO, CCNH, NUP43, AKAP11, SPTBN2, YLPM1, LHX5, DIPK1C, BRINP1, BTNL9, MINK1, AXDND1, POLR3C, CFAP52, UBE3C, KIF2B, TRDN, UTP23, CAPN14

Column: cd-21-0291_supplementary_table_1_suppst1.xlsx-BrMET010-1-SYMBOL; cd-21-0291_supplementary_table_1_suppst1.xlsx-BrMET010-1-HGNC_ID
Caption: Click here for additional data file
Genes (241): CDH22, MUC16, GPR82, TOX3, NKX2-4, NBAS, PPFIA2, CREB3L2, TRPM8, HCRTR2, TAS1R3, AMER3, IGSF3, SPR, MGAM, CFP, GLYR1, PDHA2, BRINP1, RANBP2, SCN3A, GHR, PJA1, KRT3, RGS12, SORCS2, TMEFF1, TOP2B, CYB5R3, RNF166, ANKRD13B, TRIM64C, GRIN2B, GRIA3, CFHR5, ARHGEF33, KRT37, CADM3, KCNK13, TDRD6, RHOXF2B, FZD8, DCHS1, FST, ESF1, IL21R, LYPLA1, EVI2A, FARSA, SLCO6A1, LRTM3, ZSCAN18, KLHDC10, GFI1B, PADI2, VMP1, SASH3, POF1B, FLI1, ABCA5, KCNC2, PCDH8, ITGAX, ZNF479, GNAO1, NPY5R, FLNC, ATF5, FIRRM, BSN, CPA1, ANKRD55, DGKK, RBBP5, PCDHA1, ZNG1E, MAB21L3, POU3F4, DCST1, OR14C36, UQCC5, ATP6V1B1, ZNF676, XRCC3, SLITRK1, ZNF91, H4C11, NOX4, ITGAV, DUSP22, SLC45A1, KICS2, TRHDE, RYR3, RBFOX1, E2F3, NAALADL2, ARSH, DBN1, ARHGEF40, SLFN5, HDGFL1, CPLX2, DMBT1, RPS24, MROH8, THSD7A, H2BC11, IVL, OR4L1, MYO18B, DENND1C, OPHN1, ATP2B3, KPRP, MCTS1, ASPM, DHRS9, POTEF, ARG1, CROT, ITGA3, FOXG1, NPRL2, UBE3A, CTSC, ACSM2A, RUNX1T1, SNX13, DNAH7, IQCJ-SCHIP1, ANTXRL, FAT4, HELB, CCDC71L, CHD1L, TSPAN15, PRMT2IP, SOX3, PTPN22, CATSPERB, OR5F1, PTPRC, CTCF, TCP11X2, IRAK1, CA2, RAB18, CACNA1S, COXFA4L2, RNF213, DNAH5, CDH5, TTN, CD1B, PTPRZ1, OPTN, CDH11, TBC1D4, CAPN6, ADGRL3, ARHGAP6, MTTP, ZNF354C, RBM25, CHRDL1, RBM33, APLP1, PDZRN4, CCDC150, ACVR1C, PLXNA2, DSP, LILRA1, TMIGD3, PLD5, TFDP1, HDHD5, HOXD4, CCER1, HIPK3, PNKP, AMY2B, PRLHR, PLA2G6, SLC41A2, IQGAP2, PPP3CA, OLFML2B, POLA1, VNN2, HAGHL, WWC3, CYP2R1, MYOD1, GOPC, LRFN1, GALC, C1orf198, SLIT3, TGM6, MRGPRX1, FNDC1, TRIM46, CSMD1, MID2, RBM15, STAB1, IFI16, OCA2, GPNMB, GLIS3, RGL1, PSG9, FAT3, CTNNA2, QRICH2, CCDC7, EPHA10, MPHOSPH8, MDGA2, HPRT1, COL9A3, SLC6A5, TLR5, ARVCF, FAM187B, LRRC38, TRPV5, BRD4, REG3A, ZNF260, KEAP1, CLPTM1, DLX6, TOPBP1, TMED8, VPS13B, ONECUT1, LRRTM4, RIPOR3

Column: cd-21-0291_supplementary_table_1_suppst1.xlsx-BrMET010-2-SYMBOL; cd-21-0291_supplementary_table_1_suppst1.xlsx-BrMET010-2-HGNC_ID
Caption: Click here for additional data file
Genes (237): MTTP, POF1B, MID2, KIR3DL3, PLA2G6, FAT4, BRD4, PTPRZ1, ATF5, VPS13B, RYR3, CPLX2, OCA2, NAALADL2, UBE3A, RBFOX1, PDHA2, DLX6, CATSPERB, TBC1D4, H2BC11, COL9A3, NKX2-4, KICS2, WWC3, NPRL2, IQCJ-SCHIP1, CD1B, RANBP2, GFI1B, CADM3, THSD7A, TRIM64C, CTSC, ARSH, IL21R, TDRD6, KLHDC10, CTNNA2, E2F3, ATP2B3, ARG1, TRIM46, FLI1, CPA1, PADI2, ITGA3, LRFN1, ZNF260, ITGAV, GRIA3, PDZRN4, IGSF3, HCRTR2, SASH3, TMED8, CCDC150, HIPK3, CREB3L2, HOXD4, KRT37, GALC, ZNF831, PLD5, MROH8, RPS24, CCDC7, ACVR1C, ZNF676, PTPN22, RGL1, ADGRL3, MGAM, GPR82, H4C11, FAM47C, SNX13, SORCS2, CDH22, FAM187B, GNAO1, ARHGEF33, EVI2A, GOPC, ARHGEF40, PSG9, DENND1C, SLITRK1, HDGFL1, TLR5, SLCO6A1, DBN1, PLXNA2, GRIN2B, C1orf198, ZSCAN18, TSPAN15, COXFA4L2, CYP2R1, CAPN6, POTEF, VNN2, PCDH8, GHR, KCNC2, EPS8L2, IQGAP2, MUC16, CHD1L, DNAH5, CSMD1, POU3F4, PRLHR, FST, ITGAX, SLIT3, REG3A, XRCC3, DMBT1, FLNC, TOPBP1, ARHGAP6, OR14C36, OR4L1, DNAH7, HDHD5, IVL, CTCF, FZD8, FAT3, TGM6, ATP6V1B1, GPNMB, CACNA1S, DCST1, PPFIA2, TOX3, NOX4, HAGHL, RHOXF2B, ESF1, RNF213, GLIS3, RIPOR3, SLC6A5, AMY2B, RBM15, ZNF354C, NBAS, MYOD1, IRAK1, CCER1, FARSA, BSN, POLA1, ZNF91, RBBP5, TMEFF1, LYPLA1, ABCA5, UQCC5, CDH5, OPTN, TRHDE, TMIGD3, ANKRD55, MAB21L3, ZNF479, DCHS1, PTPRC, RAB18, EPHA10, LRTM3, KEAP1, HPRT1, RGS12, RBM25, TOP2B, FNDC1, OPHN1, ASPM, SLFN5, MRGPRX1, APLP1, MYO18B, STAB1, ZNG1E, TCP11X2, GLYR1, CCDC71L, SLC45A1, ONECUT1, OLFML2B, HELB, KRT3, MCTS1, LILRA1, KCNK13, DHRS9, VMP1, SOX3, KPRP, ANTXRL, PNKP, MDGA2, CFHR5, CFP, TFDP1, TAS1R3, ACSM2A, CLPTM1, DSP, SCN3A, LRRTM4, TRPV5, OR5F1, RBM33, PPP3CA, DGKK, RNF166, FIRRM, CDH11, CHRDL1, DUSP22, QRICH2, NPY5R, CROT, SLC41A2, RUNX1T1, PRMT2IP, PCDHA1, FOXG1, AMER3, ANKRD13B, CA2, IFI16, TRPM8

Column: cd-21-0291_supplementary_table_1_suppst1.xlsx-BrMET010-3-SYMBOL; cd-21-0291_supplementary_table_1_suppst1.xlsx-BrMET010-3-HGNC_ID
Caption: Click here for additional data file
Genes (240): ELK1, FZD8, VMP1, FAT3, H2BC11, SCN3A, OPTN, RBM15, REG3A, IVL, NAALADL2, OR14C36, TAS1R3, FIRRM, ACSM2A, KCNK13, KRT3, SNX13, ESF1, SASH3, MUC16, TOP2B, KEAP1, CACNA1S, OR4L1, ONECUT1, DSP, DLX6, OPHN1, ATP2B3, PLXNA2, ITGAX, TOPBP1, TOX3, PTPN22, CADM3, ASPM, CCDC150, RBM33, SORCS2, GFI1B, FST, IRAK1, KLHDC10, VPS13B, CPLX2, TCP11X2, UBE3A, MAB21L3, EVI2A, C1orf198, TRPV5, VNN2, SLC45A1, DHRS9, UQCC5, PSG9, HDHD5, COXFA4L2, POLA1, KRT37, E2F3, NPY5R, POU3F4, DGKK, MROH8, FNDC1, PPP3CA, QRICH2, SOX3, CD1B, PLD5, MDGA2, WWC3, MRGPRX1, CCDC71L, MCTS1, DNAH5, CA2, CDH11, RIPOR3, IGSF3, CSMD1, CDH22, PRLHR, ZNF676, OLFML2B, GPR82, CATSPERB, TSPAN15, STAB1, POTEF, TLR5, MID2, DCHS1, GNAO1, NOX4, ZSCAN18, PADI2, TRIM46, ZNF91, ZNF479, ARSH, ARHGEF33, CTNNA2, OR2M3, RGL1, LRTM3, RPS24, CYP2R1, RNF166, HELB, RHOXF2B, KICS2, AMER3, TBC1D4, RAB18, CCER1, GOPC, CFHR5, ITGAV, HOXD4, TMEFF1, DCST1, BRD4, XRCC3, POF1B, IQCJ-SCHIP1, GRIN2B, ATF5, GLYR1, SLC41A2, CROT, SLIT3, TMIGD3, COL9A3, PPFIA2, TFDP1, CCDC7, HDGFL1, FLI1, ABCA5, TRHDE, IQGAP2, DNAH7, DMBT1, GLIS3, AP3D1, CREB3L2, LILRA1, FAT4, RUNX1T1, TRIM64C, NBAS, FLNC, HIPK3, ARHGAP6, GPNMB, ANKRD55, AMY2B, RBM25, RBFOX1, TENM2, CTCF, KCNC2, LRFN1, CLPTM1, MTTP, ATP6V1B1, KPRP, ARHGEF40, ITGA3, APLP1, DUSP22, PDZRN4, FAM187B, CFP, HPRT1, RBBP5, TMED8, HAGHL, THSD7A, RGS12, TGM6, PNKP, ANKRD13B, ELFN2, H4C11, LYPLA1, SLCO6A1, SLFN5, PLA2G6, ZNF354C, RANBP2, OCA2, CAPN6, ARG1, FARSA, PRMT2IP, HCRTR2, ANTXRL, LRRTM4, MYOD1, CTSC, CDH5, ZNG1E, RNF213, CHD1L, EPHA10, ZNF260, MGAM, CPA1, OR5F1, DENND1C, IFI16, PTPRZ1, PDHA2, PTPRC, ACVR1C, IL21R, ADGRL3, GRM4, NPRL2, GHR, SLITRK1, DBN1, GALC, CHRDL1, PCDH8, RYR3, GRIA3, PRB3, TDRD6, FOXG1, SLC6A5, NKX2-4, TRPM8, MYO18B, PCDHA1, BSN

Column: cd-21-0291_supplementary_table_1_suppst1.xlsx-BrMET018-1-SYMBOL; cd-21-0291_supplementary_table_1_suppst1.xlsx-BrMET018-1-HGNC_ID
Caption: Click here for additional data file
Genes (145): IGFN1, GPC3, ZNF654, DOCK7, BTN3A3, VCX3A, RIPK2, IL19, ELAPOR2, SYNM, CKS1B, TRPS1, SMO, ZNF829, GCNA, ITPR2, SH3PXD2B, AHNAK, SEC14L6, SBNO2, CELSR3, PMEPA1, LRRCC1, ZMYND19, STARD9, TTPAL, RALGAPA2, DDB1, ZPBP, ABCA7, DMRTB1, CHST15, AP3B2, EEF2K, ANKLE1, EVI5, DNAH14, HGF, MCF2L, CDH1, CNBD2, KRTAP4-4, OPA1, PDCD6IP, EIF2AK1, CDRT15L2, KATNIP, NOTUM, HIRIP3, GDAP2, F5, CDS1, REST, PLCG1, SLC41A1, RSPH9, NTN3, TBX3, SYNE1, ETFDH, SLX9, PFKFB4, PTBP3, PIK3AP1, PSTPIP1, UBAP2L, HMG20B, PIK3C2B, PRKDC, FABP7, PIK3CA, HOXA3, TCEAL8, SLC25A36, IRF2BPL, FAM120A, SMDT1, GRM1, FTHL17, SPTA1, KIF20B, ELAPOR1, SFSWAP, HECTD4, FHOD3, ECPAS, TDRD5, PDCD2, TM9SF3, OR2M5, PRSS37, IGSF8, EEF2, GON4L, CEP290, TCFL5, NR3C1, TCHH, SHROOM2, FASTKD3, RIOK1, KRT8, LIN52, VCAN, ARHGAP6, TTN, TMEM132C, PRTN3, SNRPA, ANKRD13A, UFSP1, SPOCK2, ELK4, HTT, PRCC, SIK3, DNAI4, ITGA4, ZNF511-PRAP1, ZNF585A, LAS1L, PHF21B, FAM47E-STBD1, BAIAP2L2, HFM1, BCL11B, SLC6A12, NAPEPLD, SPEN, TMEM202, DEFB118, AMER3, SLC1A5, PCDHGA2, NEK8, SEMA3C, MYH7B, CDK5, KIF1B, XIRP2, IL12B, LACTBL1, PJA2, ZNF90, RARS2

Column: cd-21-0291_supplementary_table_1_suppst1.xlsx-BrMET018-2-SYMBOL; cd-21-0291_supplementary_table_1_suppst1.xlsx-BrMET018-2-HGNC_ID
Caption: Click here for additional data file
Genes (143): ELAPOR1, CNBD2, SPEN, P2RY14, SEC14L6, TMEM202, TDRD5, PJA2, FASTKD3, SMDT1, RALGAPA2, EIF2AK1, SLC4A3, LRRCC1, GRM1, HMG20B, REST, SMO, PDCD2, PCDHGA2, GCNA, IL19, PRCC, ETFDH, ZNF829, CDH1, KIF20B, FAM120A, ZNF511-PRAP1, BTN3A3, CHST15, IRF2BPL, TMEM132C, LACTBL1, STARD9, RIPK2, ZNF654, BAIAP2L2, ARHGAP6, DOCK7, SLC41A1, TCEAL8, LIN52, SFSWAP, TCHH, THEMIS2, ZNF585A, ZPBP, PRSS37, ELAPOR2, PDCD6IP, SPOCK2, EEF2, SH3PXD2B, DEFB118, SYNM, PHF21B, FTHL17, IL12B, KRTAP4-4, CELSR3, PIK3C2B, NR3C1, PSTPIP1, NTN3, LAS1L, HOXA3, CEP290, OPA1, UFSP1, ZMYND19, SIK3, BCL11B, ANKRD28, PLCG1, FAM47E-STBD1, TTN, GON4L, SLC1A5, WNK3, MYH7B, CDK5, CKS1B, TCFL5, DDB1, SEMA3C, PTBP3, AHNAK, GPC3, IGSF8, XIRP2, ANKRD13A, HTT, CDRT15L2, TBX3, KATNIP, OR2M5, MCF2L, ARID2, SBNO2, KIF1B, ZNF90, SHROOM2, ECPAS, SPTA1, PDE2A, SLC25A36, NOTUM, TTPAL, VCAN, PFKFB4, KRT8, TRPS1, AP3B2, FHOD3, RARS2, DNAI4, PRTN3, ANKLE1, ABCA7, PMEPA1, SYNE1, HGF, PRKDC, HIRIP3, IGFN1, ELK4, EVI5, PIK3AP1, DNAH14, TMPO, VCX3A, SLC6A12, AMER3, FABP7, F5, RSPH9, PIK3CA, SNRPA, UBAP2L, ITPR2, EEF2K, ITGA4

Column: cd-21-0291_supplementary_table_1_suppst1.xlsx-BrMET018-3-SYMBOL; cd-21-0291_supplementary_table_1_suppst1.xlsx-BrMET018-3-HGNC_ID
Caption: Click here for additional data file
Genes (233): TTPAL, SPTA1, ITGA4, ART1, HTT, LCA5L, SPEN, TATDN2, TMEM202, EEF2K, ANKLE1, RAD51B, SARM1, ZMYND19, ZNF138, TMPO, ZC3H13, MLXIP, UBAP2L, OR2L2, KRT8, LACTBL1, ZNF808, SBNO2, RFPL3, HIRIP3, TRPS1, ATP6V0E2, PMEPA1, SH2B2, BTN3A3, USP50, IVL, CNOT8, ASTN1, GNG13, XIRP2, RPS6KC1, PPP1R12C, ABCA7, VCAN, AHNAK, TANC1, TBX3, OSBPL1A, NAA25, SLC25A36, SIRT7, MPPED1, MAP3K1, PLEKHG2, CDH1, ZNF165, MIXL1, ZNF585A, TSC22D4, CDK5, VSIG8, HFM1, FAM47E-STBD1, ATRNL1, PCDHGA2, DOCK7, BAIAP2L2, TCHH, WDR64, ALDH1L2, ESR1, EVI5, TCEAL8, CNBD2, RNF20, SPHKAP, ZNF99, LRP1, MRPS24, MAOB, EIF2AK1, IGSF8, TTN, ATP6V0A1, ATRX, SULT6B1, PIK3C2B, HGF, ZNF90, NMT1, ATOSA, MAN2A1, ANKRD13A, SMO, PIK3CA, GRIP2, IL19, SMDT1, FABP7, RIPK2, STARD9, CHST15, SIRT3, PGC, MT1E, AKT2, ETFDH, CLSPN, HMGCLL1, KIF20B, EXPH5, OR10X1, RALGAPA2, TRPC5, PDCD2, KIF1B, FGD6, DNAI4, SNRPA, F5, WWC3, BAX, SMCO2, NBR1, HOXA3, DEK, RRAS, IRF2BPL, CRCP, SEMA3C, PJA2, SH3PXD2B, MYH9, KATNIP, LRBA, PLCG1, ECPAS, IL12B, DIPK1B, SLC6A5, FASTKD3, FTHL17, CEP290, LIN52, C1orf35, SLC25A32, RPS27, ZNF777, ZNF800, NEK8, SMC4, TCFL5, OR2M5, ARMC3, SLC35F2, SLC41A1, EEF2, NHSL1, CDRT15L2, SIK3, SEC14L6, GON4L, KRTAP4-4, PIK3AP1, P2RY14, NTN3, PFKFB4, CEP164, UFSP1, FHOD3, NOTUM, SLC5A5, SFSWAP, GPC3, ELK4, SLC1A5, AHRR, PRKDC, SYNE1, TDRD5, ARHGAP6, SLC4A3, RSPH9, RIN1, FAM120A, PTBP3, DDB1, RASA3, ZNF654, NTRK2, GCNA, ELAPOR1, PRSS37, MTCL3, SPOCK2, NR3C1, OPA1, SHROOM2, GGT5, GRM1, PHF21B, FZD7, AMER3, TMEM217, DNAH14, SYNM, CD40, SLC6A12, GPSM1, BMP8B, ASXL2, GRAMD4, AP3B2, ZNF511-PRAP1, PRCC, KBTBD8, REST, IGFN1, NLRP5, PROKR1, C6, PSTPIP1, NKD1, PDCD6IP, C1orf174, LRRCC1, DEFB118, HMG20B, ITPR2, PRTN3, KIR3DL2, TMEM132D, GABBR1, HELZ, BCL11B, PLEC
